Paper: PMC3935458
Gene lists read by software from the paper's tables and supplementary files (Rummagene). Names were converted to human gene symbols, whatever the organism studied; row order is not kept.

Column: v1.xml-Table_6-kinase
Genes (15): AKT1 AKT2 CHEK1 CHEK2 FYN INSR LCK LYN MAPKAPK2 MAPKAPK5 MET PKD2 RPS6KA1 RPS6KA5 SRC
